Gene lists read by software from the paper's tables and supplementary files (Rummagene). Names were converted to human gene symbols, whatever the organism studied; row order is not kept.

Genes (22): BSG HMBS MMP10 MMP12 MMP13 MMP14 MMP15 MMP16 MMP17 MMP2 MMP20 MMP23B MMP24 MMP26 MMP27 MMP28 MMP3 MMP8 MMP9 TIMP1 TIMP3 TIMP4
Column: ol-12-03-1693.nxml--MMP_type
Caption: expression levels and the effect of epigenetic modifiers are summarized in Fig. 4 and **Table II**  P-values for mRNA expression of MMPs, TIMs and EMMPRIN in human urinary bladder cancer cell lines agaisnt untreated cellsEMMPRINMMP-1MMP-2MMP-3MMP-7MMP-8MMP-9MMP-10MMP-11MMP-12MMP-13MMP-14 (MT1-MMP)MMP-15 (MT2-MMP)MMP-16 (MT3-MMP)MMP-17 (MT4-MMP)MMP-19MMP-20MMP-21MMP-23MMP-24 (MT5-MMP)MMP-25 (MT6-MMP)MMP-26MMP-28TIMP-1TIMP-2TIMP-3TIMP-4

Genes (16): BSG MMP10 MMP12 MMP13 MMP2 MMP20 MMP23B MMP26 MMP28 MMP3 MMP7 MMP8 MMP9 TIMP1 TIMP3 TIMP4
Column: ol-12-03-1693.nxml--Unnamed_0

Paper: PMC4998357
